Paper: PMC12296512
Source: Rummagene, which extracts columns of genes from supplementary tables. Genes are given as human symbols even where the study used another organism, and not in the table's order.

Column: NRR-21-972.nxml-Table_2-Protein
Genes (12): PSEN1, PSEN2, SOD1, FUS, TARDBP, LRP1, IFITM3, APP, PINK1, TBK1, NEK1, CHMP2B
